Paper: PMC8202205 (part 10 of 10)
Gene lists read by software from the paper's tables and supplementary files (Rummagene). Names were converted to human gene symbols, whatever the organism studied; row order is not kept.

Column: NIHMS1706275-supplement-Table_S3.xlsx-Venn_diagram_categories-Unnamed_10
Caption: of GATA6 cDNA during the differentiation of GATA6Ex4Δ1/Δ2;ind GATA6 iPSCs (Figures 2H and S2F; **Table S3**)
Genes (1311): A2ML1, A4GALT, AASS, ABCA3, ABCA7, ABCC1, ABHD11, ABHD3, ABHD4, ACKR3, ACOT8, ACOX1, ACOX3, ACP3, ACP5, ACSL4, ACVR1B, ADA, ADA2, ADAM10, ADAM19, ADAM23, ADAMTS15, ADCY6, ADCY7, ADGRB2, ADGRE5, ADGRG2, ADI1, ADK, ADORA1, ADPRH, AFF1, AGFG2, AGGF1, AGL, AGPAT2, AIDA, AIFM1, AKT3, ALAD, ALAS1, ALDH3A2, ALDH4A1, ALPK2, ALPK3, ALS2CL, AMMECR1, AMPD2, ANAPC1, ANKH, ANKRD13A, ANKRD13B, ANKRD27, ANO4, ANTXR1, ANXA2, ANXA6, ANXA7, AOX1, AP1M2, AP5B1, APBA2, APC, APH1A, APH1B, APLF, APLNR, APLP2, APOBEC3C, APOBEC3D, APOBEC3F, APOBEC3G, APOE, APOL3, AR, ARAP1, ARHGAP10, ARHGAP23, ARHGAP27, ARHGAP28, ARHGAP35, ARHGAP40, ARHGAP8, ARHGAP9, ARHGDIG, ARHGEF11, ARHGEF15, ARHGEF16, ARHGEF17, ARHGEF35, ARHGEF40, ARHGEF5, ARID3A, ARL4D, ARL8A, ARMC7, ARMCX1, ARMCX5, ARPC2, ARSK, ARSL, ASAH1, ASF1A, ASPHD2, ASPNAT, ATAD3B, ATCAY, ATL2, ATOSA, ATOSB, ATP5F1A, ATP6V1E1, ATP6V1F, ATP6V1G1, ATP6V1H, ATP8A1, ATP8B2, ATP9A, ATRN, ATRNL1, AXL, B3GNT4, B3GNT5, B4GALT4, BAIAP2L1, BAK1, BATF3, BCAR1, BCAT2, BCORL1, BCR, BDKRB2, BEX1, BEX3, BHLHE22, BICDL2, BLACAT1, BMAL2, BMP1, BMP7, BMPR1B, BMPR2, BNC2, BOC, BOP1, BORCS6, BRD8, BSPRY, BST2, BTBD10, BUB1B-PAK6, C12orf75, C13orf42, C17orf58, C18orf32, C1orf115, C1orf198, C1orf226, C21orf91, C6orf132, CACFD1, CACNA1H, CACNB3, CADM2, CADM3, CADM4, CADPS, CALHM5, CALM3, CAMKV, CAMSAP3, CAPN1, CAPN13, CARHSP1, CARMIL1, CASP10, CASP9, CAST, CASTOR2, CAV1, CBFB, CBR4, CBX2, CCDC24, CCDC69, CCDC81, CCDC86, CCDC88C, CCDC92, CCDC92B, CCN1, CCN2, CCND1, CCND2, CCNDBP1, CCNG2, CCNI, CCZ1B, CD248, CD300E, CD44, CD63, CDC16, CDC42EP4, CDC50B, CDH12, CDKN2C, CDS1, CDS2, CELF4, CELSR1, CEMIP2, CENPF, CEP192, CEP70, CERT1, CFL2, CGNL1, CHAF1A, CHMP2A, CHST9, CIAO2B, CLCN2, CLDN6, CLDN7, CLIP4, CLN8, CLTB, CMTM4, CNIH2, CNIH3, CNTNAP2, COBL, COL13A1, COL23A1, COL2A1, COL4A2, COL4A5, COL5A1, COL7A1, COL9A2, COLEC11, COLEC12, COMMD2, COPG2, CORO2B, COTL1, COX11, COX17, COX7A2, CPEB1, CPEB2, CPSF1, CPT1A, CRABP1, CRACD, CRB3, CRELD1, CRIM1, CRISPLD1, CROT, CTBP2, CTBS, CTDSP1, CTNND1, CTSB, CTSH, CTSV, CTSZ, CUX2, CWC27, CXCL12, CXCR4, CYB561, CYBA, CYBRD1, CYGB, CYTH3, DAB2IP, DACT2, DACT3, DBNDD1, DBNDD2, DBT, DCAF5, DCBLD1, DCBLD2, DCLK1, DCPH1, DCTN6, DDR2, DENND1B, DENND3, DENND5A, DGKA, DGKQ, DIO3, DKC1, DKK3, DLG3, DLG5, DLL3, DMKN, DMXL1, DNAJC6, DNAL4, DNASE2, DOCK11, DPP3, DPY19L4, DPY30, DPYSL2, DRC11, DSC2, DSG2, DTWD2, DUSP14, DUSP18, DYNC2LI1, EBNA1BP2, EEF1A2, EEF2KMT, EFCAB14, EFHD2, EFL1, EFNB3, EFS, EGF, EGFL7, EHHADH, EI24, EIF1B, ELK3, ELMOD2, ELOVL2, ELOVL7, EMB, EMID1, EMILIN1, EMP3, ENG, ENPP4, ENTPD1, ENTR1, ENTREP1, EOGT, EPB41L1, EPB41L4A, EPCAM, EPHB2, EPHB3, EPHB6, EPOR, EPPK1, EPS8, EPSTI1, ERBB4, ERMP1, ERP29, ESRP1, ESRP2, ETFA, ETV3, EXD2, EXOC4, EXOC6, EXT2, F11R, FA2H, FADD, FADS3, FAM110B, FAM131B, FAM167A, FAM177A1, FAM20A, FAM216A, FAM241B, FAM43A, FAM86B1, FAT1, FBLIM1, FBLN5, FBXL16, FBXL5, FBXL7, FBXO27, FBXO36, FGF2, FGFRL1, FHIP1B, FHL1, FHL3, FHOD1, FHOD3, FIBCD1, FIG4, FKBP11, FLOT1, FLOT2, FLT1, FLVCR1, FLVCR2, FN3K, FOXA2, FREM1, FRMD8, FRYL, FRZB, FST, FSTL1, FTH1, FUT8, FYTTD1, FZD7, GAA, GAB1, GABARAPL1, GABRA5, GABRB3, GABRE, GADD45A, GADD45B, GADD45G, GAL3ST4, GALNT12, GART, GAS7, GATM, GBGT1, GCC2, GCH1, GCHFR, GCNT2, GDF3, GDNF, GDPD1, GDPD5, GEMIN7, GGCT, GID4, GK5, GKAP1, GLCCI1, GLCE, GLI1, GLI2, GLIPR1, GLRX, GLTP, GNA12, GNA14, GNAI1, GNAO1, GNG11, GNG2, GNG5, GNPTAB, GPAT2, GPATCH11, GPC1, GPHRA, GPR107, GPR137, GPR161, GPR78, GPR83, GPSM2, GRAMD1B, GRAMD2B, GREM2, GRK6, GRM4, GRTP1, GSTM4, GTF2A2, GTF3C1, GYG1, HABP4, HBA1, HBA2, HBEGF, HCN4, HECW1, HEG1, HES4, HHEX, HHIP, HID1, HIGD1A, HINT3, HIPK2, HLA-C, HLA-DRB1, HLTF, HNMT, HOMER2, HPCAL1, HPRT1, HS3ST3B1, HSD11B2, HSPA2, HSPD1, HTATIP2, HTR1D, HUNK, IDH1, IDS, IFFO2, IFITM2, IFNAR2, IGDCC3, IGF2, IGF2BP3, IGFBP5, IGFBP6, IGSF3, IGSF9, IKBIP, IL11, IL17RA, IL1R1, IL23A, INF2, IQCK, IQGAP1, IRAK1, IRF2BPL, IRF6, IRS1, IRX2, ISCA2, ISG15, ITFG1, ITGB4, ITIH5, ITLN2, ITPRID1, ITPRIP, IWS1, JADE2, JAG2, JAK1, JCAD, JMJD1C, JPH1, JPH3, JUNB, KANSL1L, KAT14, KATNA1, KBTBD8, KCNA6, KCNE3, KCNF1, KCNJ5, KCNK1, KCNK5, KCNK6, KCNN3, KCTD15, KCTD3, KDF1, KIAA0232, KIAA0513, KIAA1191, KIF21B, KIF27, KIRREL1, KIT, KLC3, KLF3, KLF8, KLHDC7A, KLHL29, KLHL36, KLHL42, KSR1, L1TD1, LACTB, LAD1, LAMC3, LAMP3, LAMTOR5, LANCL2, LAPTM4A, LARGE2, LARP7, LAS1L, LBR, LCK, LDLRAD4, LEFTY1, LGALS3BP, LHFPL4, LHFPL6, LIMD1, LIMS1, LIMS2, LLGL2, LMCD1, LMNB1, LMNTD1, LNP1, LOC102724023, LOC728392, LOXL2, LOXL3, LPCAT3, LPGAT1, LRBA, LRG1, LRIT3, LRRC8A, LRRC8B, LRRC8E, LRRFIP2, LRRK1, LRRN4, LSM8, LTA4H, LTBP2, LY6E, LYN, MAGED1, MAGI1, MAGI2, MAGI3, MALT1, MAMLD1, MAN2B2, MANEA, MANEAL, MANSC1, MAP1A, MAP2K6, MAP4K4, MAP6, MAP7, MAPK13, MAPK6, MAPRE2, MARCHF2, MARCHF9, MARVELD2, MARVELD3, MAST2, MATCAP2, MATN3, MAVS, MB21D2, MCAM, MCCC1, MCF2L, MDGA1, MDGA2, MDK, ME1, ME2, MEGF10, MEPCE, METTL21A, MEX3A, MEX3C, MGAT4A, MICU1, MIEN1, MINDY3, MLPH, MLYCD, MMP2, MNX1, MOBP, MOGS, MORN2, MOSPD1, MPPED2, MRPL22, MRPS15, MRPS6, MSC, MTA3, MTCL1, MTCL3, MTHFD1, MTMR10, MTMR6, MTSS1, MTSS2, MVB12A, MXRA5, MYADM, MYBBP1A, MYC, MYCL, MYH9, MYLK, MYO15B, MYO1B, MYO3A, MYO5C, MYO6, MYOCD, MYT1, NACC2, NAGK, NALF2, NAMPT, NANOG, NANOGP8, NAP1L1, NATD1, NAV1, NBPF11, NCOA2, NCOA3, NCOA4, NCS1, NCSTN, NDRG4, NDUFAF2, NDUFB3, NECAP2, NEFM, NEK3, NEK7, NES, NET1, NEURL1B, NFE2L2, NFKBIZ, NFU1, NHERF1, NHERF2, NHSL1, NIBAN2, NIN, NIPSNAP3A, NIT2, NKD2, NLGN4X, NLRP2, NME1, NOL4L, NOL6, NOLC1, NOMO2, NOP14, NOS1AP, NOTCH3, NPC2, NPEPPS, NPNT, NPTX2, NPY1R, NQO2, NR3C1, NREP, NSG1, NSUN7, NT5DC1, NUAK2, NUDT10, NUDT14, NUDT4, NUDT4B, NUMB, NUP210, NYAP1, OBI1, OCLN, ODC1, OLFM1, OPA1, OPTN, OSBP2, OSBPL2, OSBPL3, OVOL1, P2RY2, PABIR1, PACC1, PAIP2B, PALM, PAQR5, PARP12, PATJ, PAX6, PBXIP1, PCBD1, PCDH19, PCDH7, PCDHB3, PCDHGA11, PCDHGB7, PCDHGC3, PCOLCE, PCSK9, PCTP, PCYOX1, PCYT1B, PDGFB, PDGFD, PDGFRB, PDHB, PDHX, PEA15, PEX2, PFAS, PFKL, PGAP6, PHC1, PHLPP1, PHOSPHO1, PI4K2B, PICK1, PIGT, PIK3CB, PIK3R5, PIM2, PIP4K2C, PIP5K1B, PKP3, PLAAT5, PLAUR, PLCB1, PLCB2, PLCB3, PLCD1, PLCG2, PLEKHA7, PLEKHB1, PLEKHB2, PLEKHG2, PLEKHG5, PLOD1, PLP2, PLPPR3, PLRG1, PLS3, PLSCR4, PLXDC2, PLXND1, PMM2, PMP22, PNMA1, PNMA8A, POLL, POLR1G, POLR3G, POMGNT2, PORCN, POU2F2, PPAN-P2RY11, PPIP5K2, PPL, PPM1J, PPME1, PPP1R14C, PPP1R16B, PPP1R21, PPP2R2C, PPP2R5A, PPP4R1, PRDX2, PRDX5, PRKCA, PROB1, PRODH, PROSER2, PRR36, PRSS16, PRSS23, PRSS35, PRSS8, PRUNE2, PSAP, PSEN2, PSENEN, PSME1, PSME4, PSTPIP2, PTCH1, PTGR1, PTPRN, PTPRU, PUS7, PXDN, PYGL, QTRT1, RAB11A, RAB17, RAB18, RAB25, RAB37, RAB3D, RAB3IP, RAB40A, RAB43, RAD54L2, RAD9A, RAI14, RALA, RALB, RALBP1, RALGAPA2, RALGPS1, RAP1GAP2, RAPGEF3, RAPGEFL1, RARRES2, RASA3, RASL11B, RASL12, RASSF2, RASSF7, RBBP7, RBM7, RCAN3, RCCD1, RCOR3, REEP3, RESF1, RFESD, RGL3, RHOBTB2, RHOQ, RHPN2, RIC3, RIMS4, RIPK1, RIPPLY3, RND2, RND3, RNF11, RNF125, RNF167, RNF19A, RNF208, RNF213, ROCK2, RPRM, RPS6KA2, RPS6KA6, RRP12, RRP7A, RRP9, RSPO4, RTCA, RTL5, RTL8C, RTN3, RTN4RL1, RUBCN, RUSC2, RWDD3, S100A10, S100A11, S100A13, S100A16, S100PBP, S100Z, S1PR3, SACM1L, SACS, SALL1, SALL4, SAMD12, SAMD4A, SARAF, SAT2, SATB1, SBK1, SCARB2, SCN1B, SCN8A, SCOC, SCUBE3, SDC1, SDC2, SDHAF4, SDK1, SEC11C, SEC14L2, SEC22B, SEMA4D, SEMA5A, SEMA5B, SEPSECS, SEPTIN11, SEPTIN3, SERAC1, SERHL2, SERINC1, SERINC2, SERPINB1, SERPINB6, SERPINB9, SERTAD3, SERTAD4, SFN, SFRP1, SFRP2, SGCB, SH2D4A, SH3BGR, SH3BGRL2, SH3GLB2, SH3RF3, SHC1, SHROOM4, SHTN1, SIAH2, SKIC3, SLAIN1, SLC12A6, SLC12A7, SLC12A8, SLC13A3, SLC1A5, SLC20A1, SLC25A10, SLC25A12, SLC25A30, SLC25A32, SLC25A4, SLC25A53, SLC26A11, SLC27A1, SLC27A3, SLC27A6, SLC29A4, SLC2A3, SLC30A4, SLC34A2, SLC35F1, SLC37A1, SLC37A4, SLC39A11, SLC45A3, SLC49A4, SLC52A2, SLC52A3, SLC5A3, SLC8A2, SLC9A7, SLCO4A1, SLIT2, SLITRK2, SMAGP, SMAP1, SMARCA1, SMIM14, SMPDL3B, SMS, SNX14, SOCS1, SORD, SOWAHC, SPA17, SPART, SPATA2L, SPC24, SPHK2, SPINK5, SPINT1, SPINT2, SPMIP5, SPRED1, SPRED3, SPRING1, SPSB4, SRC, SREK1IP1, SSC4D, ST14, ST6GALNAC4, ST7L, ST8SIA3, STARD8, STAT1, STAT3, STAT4, STAU2, STIM2, STK10, STK3, STK32A, STK36, STK38L, STON2, STPG1, STT3B, STX17, STX3, STX8, STXBP2, SULF1, SUPT7L, SURF6, SUSD3, SV2A, SVEP1, SWAP70, SYDE2, SYNGAP1, SYNGR2, SYNJ2BP, SYNPO, SYNRG, SYS1, SYT11, TAGLN2, TALDO1, TASOR2, TBC1D1, TBC1D4, TBC1D9, TBCK, TBX6, TBXT, TCEAL4, TCEAL9, TCF4, TCN2, TCP11L1, TDRP, TEAD3, TESC, TFPI2, TGFA, TGFB3, THBS1, THBS3, THEMIS2, THY1, TIAM1, TICAM1, TIMP1, TIPRL, TKT, TLCD4, TLE1, TLE2, TLE4, TLE5, TM7SF2, TMC7, TMCC3, TMED8, TMEM106C, TMEM108, TMEM121B, TMEM125, TMEM131L, TMEM141, TMEM14B, TMEM14C, TMEM154, TMEM158, TMEM219, TMEM266, TMEM38A, TMEM62, TMEM63A, TMEM63B, TMEM64, TMEM74, TMEM87B, TMEM92, TMLHE, TMOD1, TMSB15B, TNFAIP1, TNFAIP2, TNFRSF11B, TNFRSF12A, TNFRSF21, TNFRSF8, TNK1, TNNC1, TNRC18, TNS2, TOP6BL, TP53I11, TP73, TPD52L1, TPGS2, TPPP3, TPRG1L, TPST1, TRAM2, TRANK1, TRAPPC6B, TRAPPC8, TRIM13, TRIM22, TRIM8, TRIO, TRMT1, TRMT112, TRMT44, TRO, TRPA1, TRPT1, TSG101, TSHZ3, TSPAN13, TSPAN2, TSPAN7, TSPEAR, TTC39A, TTC39B, TTYH3, TUBA4A, TUBB3, TUT4, TVP23B, TWNK, TXLNA, TXNDC5, TXNRD2, UBE2J1, UCHL1, UCP2, UEVLD, UGP2, UHRF1, UMODL1, UNC93B1, UPK1B, UPP1, UQCRB, URB1, USB1, USP11, USP2, USP44, UST, VAMP7, VARS1, VASP, VAT1, VCF2, VCL, VDAC2, VIL1, VIM, VIPR1, VKORC1L1, VMP1, VPS9D1, VWA1, VWA5A, VWF, WDFY3, WDR20, WDR35, WDR4, WDR44, WIPF1, WLS, WNT9B, WSB2, WWTR1, XPO6, XYLT2, YIPF6, ZAP70, ZBTB18, ZBTB4, ZC3H12A, ZCCHC8, ZDHHC21, ZDHHC22, ZER1, ZFYVE1, ZKSCAN2, ZNF101, ZNF217, ZNF260, ZNF28, ZNF296, ZNF329, ZNF362, ZNF37A, ZNF423, ZNF43, ZNF48, ZNF486, ZNF506, ZNF519, ZNF528, ZNF578, ZNF614, ZNF626, ZNF664, ZNF682, ZNF687, ZNF697, ZNF737, ZNF74, ZNF764, ZNF770, ZNF792, ZNF813, ZNF853, ZSCAN18, ZSWIM5, ZXDB

Column: NIHMS1706275-supplement-Table_S3.xlsx-Venn_diagram_categories-Unnamed_12
Caption: of GATA6 cDNA during the differentiation of GATA6Ex4Δ1/Δ2;ind GATA6 iPSCs (Figures 2H and S2F; **Table S3**)
Genes (1126): ABCB5, ABR, ABTB3, ACCS, ACOT7, ACTBL2, ACTL7B, ACVR2A, ACVR2B, ADAD1, ADAM18, ADAM28, ADAMTS5, ADAMTSL1, ADCY1, ADGRB3, ADGRL3, ADGRL4, ADGRV1, ADH1B, ADH5, ADRA2A, AFAP1L2, AFM, AGA, AGMO, AGTPBP1, AGTR1, AHNAK, AICDA, AIMP1, AJAP1, ALDH8A1, ALG10B, ALG14, ALK, ALOX5AP, AMTN, ANGPT2, ANGPTL1, ANKFN1, ANKRD11, ANKRD22, ANKRD31, ANKRD44, ANKRD46, ANKRD55, ANKRD7, ANO3, ANXA13, AOPEP, AP1S3, AP2A2, AP5M1, APAF1, AQP9, ARB2A, ARFGAP3, ARFGEF2, ARG1, ARHGAP15, ARHGAP32, ARHGEF28, ARID4B, ARL4A, ARL6IP6, ARPP21, ARV1, ASCC3, ASCL1, ASTN1, ASXL3, ATF7IP, ATIC, ATOH1, ATP10B, ATP12A, ATP2B4, ATP5F1A, ATP5MC3, ATP6V0A2, ATP6V1G3, AXIN2, BACH2, BBS10, BCAR3, BCAT1, BDH1, BFSP1, BFSP2, BHLHE40, BIRC6, BLMH, BMP2, BMP4, BMP5, BMPER, BRINP1, BRINP3, BTG3, BUB3, C10orf90, C11orf58, C16orf78, C16orf82, C18orf54, C1QL3, C1QTNF7, C20orf203, C4orf33, C6orf89, C7orf33, C8B, C9orf72, CA10, CA8, CABS1, CACHD1, CACNA1E, CACNB4, CACUL1, CALCRL, CAPS2, CASD1, CASK, CAVIN4, CBLN2, CBY2, CCDC102B, CCDC12, CCDC148, CCDC170, CCDC175, CCDC182, CCDC190, CCDC196, CCDC198, CCDC34, CCDC59, CCDC68, CCDC90B, CCDC93, CCN4, CCNE2, CCNH, CCPG1, CCR4, CCSER2, CD160, CD200, CD226, CD28, CD36, CD47, CD96, CDC14A, CDC40, CDC42EP1, CDC42EP3, CDH18, CDH2, CDH20, CDH7, CDH9, CDK15, CDK6, CDKL4, CDKN2AIP, CDKN2B, CDKN3, CELA3B, CEMIP2, CENPC, CEP135, CEP152, CEP164, CERKL, CERS3, CERS6, CETN1, CFAP20DC, CFAP221, CFAP299, CFAP410, CFAP61, CFAP77, CFAP95, CFHR2, CFLAR, CGGBP1, CH25H, CHL1, CHST1, CHSY3, CKS2, CLDN18, CLEC14A, CLEC19A, CLEC3A, CLINT1, CLVS1, CMTM3, CNBD1, CNGA4, CNNM1, CNOT2, CNTN3, CNTN4, CNTN5, CNTNAP4, CNTNAP5, COL19A1, COL22A1, COL6A6, COL9A1, COMMD10, COP1, COX7B2, COX7C, COXFA4, CPD, CPNE8, CPO, CPXCR1, CRADD, CRB1, CRBN, CRISP3, CRYBB1, CSMD1, CSMD3, CSNK1D, CST2, CST7, CSTPP1, CTNNA1, CTNNA2, CTSC, CTSO, CTTNBP2, CWC22, CWF19L2, CXCL2, CYP2C18, CYP2R1, CYP3A43, CYP7B1, DAB1, DACH1, DACH2, DAOA, DAP, DCC, DCDC1, DCN, DCTD, DCUN1D1, DCX, DDX10, DDX18, DDX60L, DEK, DEMA1, DEPDC1B, DERA, DGKB, DHFR2, DHX35, DICER1, DIPK2A, DIPK2B, DIRAS2, DKK1, DKK2, DLG1, DLST, DMAC1, DNAH11, DNAH14, DNAH5, DNAH9, DNAJC1, DNAJC10, DOK5, DPF3, DPYS, DSCAM, DSEL, DTNBP1, DUSP10, DUSP29, DUSP4, DYNC2H1, DYRK1A, E2F3, E2F7, EBF3, EBLN2, ECHDC3, EDEM3, EDIL3, EDN3, EFCAB13, EFNA5, EFR3A, EIF2S2, EIF3E, EIF3M, EIF4E, ELMO1, ELOVL5, ELOVL6, EML1, EMP2, ENDOV, EOMES, EPB41L3, EPHA3, EPHA5, EPHA6, EPHA7, ERG28, ESR1, EVC, EVI5, EYA1, EYA4, FABP5, FABP6, FAF1, FAM110C, FAM133A, FAM135B, FAM13C, FAM161A, FAM170A, FAM174B, FAM241A, FAM47A, FAM47B, FAM76B, FAM78B, FAM81B, FBH1, FBXL14, FBXO33, FBXO39, FBXO4, FBXW12, FBXW7, FER, FEZ1, FEZ2, FGF12, FGF14, FGF20, FGGY, FIBIN, FIGN, FOXI2, FOXQ1, FSCB, FSHR, FSTL5, FTMT, FZD1, G2E3, GABRA6, GABRG1, GADL1, GALNT10, GALNT14, GALNT17, GALNTL6, GAREM2, GASK1B, GATB, GC, GCA, GCFC2, GCNT1, GDF11, GFRA1, GFRA3, GIMD1, GIN1, GJA1, GLIPR2, GLRB, GMCL1, GMNC, GMPR, GNAL, GNB1, GNB4, GNG4, GNLY, GOPC, GORAB, GP2, GPAT3, GPATCH2L, GPBP1, GPD2, GPR141, GPR149, GPX7, GRIA1, GRIA3, GRID2, GRIK2, GRIP1, GRM3, GRPR, GRXCR1, GSG1L2, GYPA, H3-4, HABP2, HACE1, HAPSTR1, HAVCR1, HCCS, HCRTR2, HDAC2, HECW2, HEMK2, HERPUD2, HHAT, HHLA1, HINT1, HK3, HMGB4, HMGCS2, HMGN5, HOXB1, HS3ST2, HS3ST3A1, HS3ST5, HSBP1, HSD17B4, HSPA8, HSPH1, HTR1A, HTR1B, HTR1E, HTR1F, HTR2A, HUS1B, IAPP, IFNG, IFT56, IFT81, IGSF10, IGSF21, IGSF6, IL12RB2, IL15, IL1RAPL1, IL1RN, IL2, IL20RA, IL26, IL33R, IL7, IL7R, ILDR1, IMPA1, IMPG2, INO80D, INSC, INTU, INVS, IPMK, IQCJ-SCHIP1, IQSEC1, IRAK1BP1, IRX1, ISX, ITGA6, ITGA9, ITGAD, ITGB6, ITGBL1, ITIH6, ITPRID1, IZUMO1R, JAG1, JAM2, JARID2, JCAD, JUN, KANSL1, KATNIP, KCNA1, KCNH1, KCNH5, KCNIP4, KCNK2, KCNMA1, KCNN2, KCNS3, KCNV1, KCNV2, KCTD16, KHDRBS2, KHDRBS3, KIF2B, KIF4B, KL, KLF6, KLF7, KLHL32, KLHL4, KPNB1, KRABD3, KRAS, KRR1, KRTAP19-8, KRTDAP, LAMA2, LANCL3, LARGE1, LBH, LCLAT1, LCORL, LEFTY2, LEMD3, LGI1, LGI2, LGSN, LHFPL3, LHX8, LIMCH1, LINGO2, LIX1, LMAN1, LMO3, LMX1B, LNPK, LOXHD1, LRFN2, LRFN5, LRP12, LRP1B, LRP6, LRRC17, LRRC36, LRRC3B, LRRC43, LRRC4C, LRRC7, LRRC70, LRRCC1, LRRN3, LRRTM3, LRTM1, LUZP2, LY96, LYPD2, LYZL4, MAB21L2, MAB21L4, MACF1, MACROD2, MACROH2A2, MAGEA11, MAGEB10, MAGEB16, MAGEB18, MALRD1, MAP2, MAP3K13, MAP3K7, MAPKAP1, MARCHF11, MAST4, MAT2B, MBD2, MC5R, MCTP1, MED6, MEF2C, MEGF9, MEI4, METTL4, MEX3B, MGA, MGAM, MGAM2, MGAT4C, MGST1, MIS18BP1, MKKS, MLLT10, MLNR, MMADHC, MMD, MME, MMP16, MMP19, MMRN1, MMUT, MOCS1, MON1B, MORF4L2, MOSMO, MOSPD2, MPZL1, MRGPRX1, MRM1, MRPL1, MRPL15, MRPL3, MRPL32, MRPL44, MRPS18A, MRPS30, MSR1, MT3, MTBP, MTHFD2L, MTNR1B, MUC19, MYL2, MYO16, MYO18B, MYO3B, MYOM3, MYRFL, MYSM1, NAA11, NAA60, NAALADL2, NAF1, NBAS, NCOA1, NDST2, NDST3, NDST4, NDUFAF5, NDUFB5, NEBL, NECTIN3, NEDD4, NEGR1, NELL1, NELL2, NEO1, NFIB, NHLRC3, NHSL3, NIPAL2, NKAIN2, NKAIN3, NLK, NLN, NMBR, NMNAT2, NMUR2, NOVA1, NPSR1, NPVF, NPY, NR0B2, NR1D2, NR1H4, NR2C1, NR2F2, NR3C2, NRG1, NRG4, NRIP1, NRP1, NRXN1, NSA2, NUAK1, NUP35, NXPH1, NXPH2, NYAP2, OLFM3, OLIG3, ONECUT1, OR10AG1, OR10P1, OR51A2, OR52A5, OR5AS1, OR6B1, OR6B3, OR6S1, OR6Y1, OSBPL5, OSR1, OTOL1, OVCH1, OXCT1, OXTR, P3H2, PABPC5, PAFAH2, PAK5, PALM2AKAP2, PAMR1, PAPPA2, PARD3, PARD3B, PARL, PARPBP, PAX2, PAXIP1, PBOV1, PCARE, PCF11, PCLO, PCMTD1, PCSK2, PCSK5, PDCD10, PDE1C, PDE3A, PDE4D, PDGFRL, PDHA2, PDIA5, PDIA6, PDLIM5, PDSS1, PDZD2, PDZRN3, PDZRN4, PEF1, PEX5L, PEX7, PGAP1, PGCKA1, PGM3, PHACTR1, PHETA1, PHF14, PHF3, PHF8, PHLDB2, PIK3C2G, PIK3C3, PIK3R4, PIKFYVE, PIRT, PKIB, PKN2, PLA2G4A, PLCB4, PLCXD3, PLCZ1, PLD6, PLEKHM3, PLG, PLK4, PLLP, PLPPR1, PLPPR4, PLSCR1, PLSCR2, PLXNC1, PMPCB, PNLDC1, PNLIP, PNOC, POC1A, PODN, POFUT3, POM121L12, POU2F1, POU3F2, POU4F1, PPFIA2, PPP1R3A, PPP4R3B, PPP4R3C, PRDM14, PRDM9, PRIM2, PRIMA1, PRKD3, PRMT6, PRR16, PRR20B, PRR20D, PRR32, PRRC1, PRRC2C, PRRT1, PRTFDC1, PSD2, PSIP1, PTBP2, PTDSS1, PTH2R, PTPRD, PTPRK, PTPRO, PTX3, PUM1, PUM3, PXDNL, PYDC2, PYROXD1, QPCT, RAB11FIP2, RABGAP1L, RAD51AP2, RAD54L, RAG2, RALYL, RAP2B, RAPGEF2, RARB, RASGRF1, RBM19, RBM33, RBM43, RBMS1, RCAN2, RCE1, REG3G, REPS2, RERGL, RESF1, RFC3, RFPL4B, RFX6, RGMB, RGS1, RGS13, RGS18, RGS21, RGS5, RGS7BP, RHBDD1, RIMS1, RIMS2, RIN3, RNF122, RNF133, RNF217, RNLS, ROBO1, ROCK1, ROR2, RPAIN, RPE, RPL10L, RPN1, RPS29, RPS3A, RREB1, RRP15, RSKR, RSL1D1, RSPH1, RSPO2, RSRC1, RSU1, RTKN2, RTL4, RTP4, RXFP3, S100A6, SACK1A, SALL3, SAMD3, SCAF8, SCEL, SCN2A, SCN3A, SCN7A, SDHAF3, SDSL, SEC13, SELL, SEMA3F, SEMA6D, SENP7, SEPTIN14, SERBP1, SERPINE2, SERPINH1, SETD5, SETMAR, SFRP5, SGCD, SGCE, SH2D1A, SH2D1B, SH2D4B, SH3TC2, SHISA9, SHISAL2B, SIK3, SINHCAF, SIX1, SLC10A2, SLC15A2, SLC17A6, SLC19A2, SLC22A1, SLC22A15, SLC28A3, SLC2A14, SLC30A8, SLC35F2, SLC36A4, SLC39A10, SLC39A14, SLC39A8, SLC4A4, SLC5A8, SLC6A15, SLC9A9, SLCO1A2, SLF1, SLITRK6, SLN, SLX4IP, SMAD1, SMIM15, SMIM31, SMIM8, SMYD2, SMYD3, SNRPG, SNTG1, SNURF, SNX13, SNX16, SNX29, SNX7, SORBS2, SORCS1, SORL1, SP3, SP4, SPACA9, SPAG16, SPAG17, SPART, SPATA16, SPATA24, SPATA31D1, SPATA6, SPATS1, SPDL1, SPEF2, SPINT3, SPOCK3, SPRED2, SRFBP1, SRPK2, SRPX, SRRM4, SSPN, SSTR4, ST6GAL2, ST6GALNAC3, ST6GALNAC5, ST8SIA2, ST8SIA6, STAB2, STAC, STAG1, STEAP1B, STK35, STMN4, STN1, STPG2, STRN, SUCLG1, SUGP2, SULT1E1, SYCE1L, SYT4, TAAR2, TAC4, TACSTD2, TAF2, TAF4B, TAFA2, TAGAP, TAL2, TANC1, TAS2R1, TAS2R16, TBC1D14, TBCEL, TBXAS1, TCHHL1, TDRD15, TENM2, TENM4, TENT5A, TENT5D, TESPA1, TEX47, TFAP2B, TFAP2C, TGIF1, THEMIS, THSD7B, TIPARP, TLR4, TM6SF1, TMEM100, TMEM132B, TMEM132D, TMEM14A, TMEM167A, TMEM17, TMEM212, TMEM233, TMEM245, TMEM47, TMEM86A, TMPRSS11B, TMPRSS15, TMPRSS7, TMSB4Y, TMTC1, TMTC2, TMX3, TNFSF11, TNFSF13B, TNFSF18, TNIP3, TNP1, TNR, TNRC6B, TOGARAM1, TOPAZ1, TOX, TPK1, TRABD2B, TREM2, TRIM32, TRIM36, TRIM42, TRIM54, TRPM3, TRPS1, TSEN15, TSHZ2, TSN, TSPYL6, TTC1, TTC29, TTC8, TUBE1, TUSC1, TXLNB, TXNDC2, TYR, TYRP1, UBE4A, UBXN2B, UCK2, UFM1, UGT2A3, UGT2B15, UGT2B28, UNC93A, UPF3A, UPP2, USP24, USP46, UTS2, VANGL1, VASH1, VCX, VDAC1, VEGFC, VGLL2, VIPR2, VLDLR, VPS37C, VPS54, VRK1, VRK2, VSTM5, VWA3B, VWC2, WDR64, WDR75, WDR88, WFDC2, WNT4, WSCD2, WWOX, XDH, XPO4, XPR1, XYLT1, YAE1, YES1, YPEL2, YTHDC2, ZBTB20, ZBTB40, ZBTB7C, ZCCHC24, ZFC3H1, ZFPM2, ZIC3, ZMAT1, ZNF169, ZNF280D, ZNF385D, ZNF407, ZNF609, ZNF621, ZNF648, ZNF747, ZNF90, ZNRF3, ZPLD1, ZRANB3, ZSWIM2

Column: NIHMS1706275-supplement-Table_S3.xlsx-Venn_diagram_categories-Unnamed_14
Caption: of GATA6 cDNA during the differentiation of GATA6Ex4Δ1/Δ2;ind GATA6 iPSCs (Figures 2H and S2F; **Table S3**)
Genes (1105): ABAT, ABCA2, ABHD14B, ABLIM1, ACAA1, ACAD11, ACAT2, ACBD3, ACBD5, ACE, ACER2, ACOT11, ACOX2, ACSF2, ACSL3, ACSS2, ACY1, ADAM33, ADAM8, ADAMTS10, ADAMTS16, ADAMTS19, ADAMTS3, ADAMTSL4, ADAMTSL5, ADORA2A, ADORA2B, ADRA2B, AEBP2, AEN, AFAP1L1, AFF3, AFMID, AGAP5, AGAP9, AGMAT, AHCYL2, AHNAK2, AHR, AIG1, AJM1, AK2, AKAP1, AKAP10, AKNA, ALDH5A1, ALDOA, ALKBH5, AMACR, AMDHD2, AMHR2, AMN, ANGPT1, ANKRD1, ANKZF1, ANO9, ANPEP, ANXA4, AOC3, APBA1, APELA, APOA1, APOB, APPL1, AQP3, ARF6, ARFGEF1, ARHGAP11B, ARHGAP26, ARHGDIB, ARL17A, ARLN, ARPC4-TTLL3, ARSG, ASGR1, ASIC1, ASPH, ATAD2, ATF5, ATF7, ATG9B, ATP13A3, ATP1A2, ATP1A3, ATP1B1, ATP5MF-PTCD1, ATP6V0A1, ATP8B3, AUNIP, AZIN2, B3GALT1, B4GALT7, BAIAP2L2, BAMBI, BARX1, BBC3, BBS9, BCAM, BCKDHA, BCL2L11, BCL6, BEX5, BHLHE40, BIN1, BMP2K, BMP6, BNIP3L, BOLA2, BORA, BRAF, BRICD5, BRWD1, BST1, BTG1, C11orf24, C11orf52, C19orf33, C1S, C20orf96, C2orf72, C3orf62, C8orf58, C8orf76, CA12, CACNA1C, CADPS2, CAMTA2, CAPN12, CAPN5, CAPRIN2, CARD10, CASKIN1, CASP8, CCDC134, CCDC163, CCDC186, CCDC28A, CCNA2, CCNB2, CCNE1, CCNL1, CD109, CD24, CD302, CD34, CDC25C, CDC42EP2, CDCA7L, CDH13, CDK1, CDK18, CDKL3, CDKN1A, CDKN1C, CDON, CEACAM1, CEACAM19, CEMP1, CENPA, CEP250, CEP350, CEP85L, CEPT1, CFAP69, CGB7, CGN, CHD9, CHDH, CHIC2, CHP1, CHRD, CHST13, CHST3, CHST8, CIART, CIDEB, CIMAP3, CITED2, CKAP2L, CLDN15, CLDN19, CLDN4, CLK1, CLK3, CLK4, CLSTN3, CLU, CMBL, CMTM8, CNKSR2, CNNM2, CNNM3, CNOT6L, CNTNAP1, COCH, COL11A2, COL27A1, COLQ, CPEB3, CPNE7, CPOX, CPPED1, CPQ, CRACR2B, CREBRF, CREBZF, CRKL, CRLF1, CRTAC1, CRTC2, CRYBG1, CRYBG2, CRYM, CSAD, CSRNP3, CSRP2, CST1, CST3, CTDSPL2, CTH, CTNNA3, CTSL, CUBN, CUL7, CUL9, CYB5A, CYP1B1, CYP4X1, CYP51A1, CYSRT1, DAB2, DAGLA, DAPK2, DARS1, DBP, DCP1A, DDB2, DDIT3, DDIT4, DDTL, DDX3Y, DEPDC1, DEPP1, DEPTOR, DERL3, DGAT1, DGKK, DHCR7, DHRS1, DHRS11, DHX40, DISP3, DLGAP5, DLL1, DMC1, DMTN, DNAH1, DNAJB9, DNAJC25, DNASE1, DNHD1, DOK4, DOT1L, DPH1, DPP7, DPYSL4, DPYSL5, DQX1, DSE, DSP, DTNB, DTX4, DUSP16, DUSP9, DYNLT2, DYNLT3, DYRK2, EBF4, EBPL, ECM1, ECT2, EDA2R, EDARADD, EDEM1, EEF1AKMT3, EEF1AKMT4, EFEMP1, EFHD1, EFNA1, EFNA3, EGFLAM, EGLN1, EGR1, EIF4A2, EIF4EBP2, EIF4EBP3, ELF3, ELF4, EME1, EMILIN2, ENC1, ENO2, ENPP1, ENPP2, EPC1, EPHX2, EPM2AIP1, EPOP, EPS8L2, ERBB3, ERG28, ERICH2, ERN1, ERO1A, ERV3-1, ESYT3, ETNK2, EVX1, EXOC3L2, F10, F2RL1, FABP7, FADS2, FADS6, FAM107B, FAM114A1, FAM117B, FAM156B, FAM162A, FAM181B, FAM193B, FAM20C, FAS, FAT2, FAT4, FAXDC2, FBXL4, FBXO17, FBXO2, FBXO25, FBXO42, FBXO44, FBXO6, FBXO8, FCGRT, FCHSD2, FDFT1, FEM1C, FGF11, FGFR2, FGFR3, FHIP1A, FHIT, FILIP1, FMN1, FMNL2, FMO4, FNIP1, FNIP2, FOSL1, FOSL2, FOXJ1, FOXJ3, FOXN2, FOXO3, FOXP4, FREM2, FSTL4, FTL, GAD1, GALNT18, GALNT4, GAMT, GASK1B, GATA5, GCNA, GDF15, GGT1, GIPR, GJA5, GLIS1, GLUD1, GLUL, GLYCTK, GNRH1, GOLGA4, GOLGA8A, GOLGA8N, GOLM1, GPC3, GPD1L, GPI, GPR155, GPR160, GPR75-ASB3, GRB7, GRHL1, GRHL3, GRIP2, GRPEL2, GSDMB, GSTK1, GXYLT2, H1-0, H1-2, H2AC25, H2BC21, HAAO, HAPLN3, HAPLN4, HBE1, HDHD3, HEBP1, HECA, HERC3, HERPUD1, HES1, HEY1, HEY2, HIBCH, HIC2, HILPDA, HJURP, HK2, HLA-DPA1, HMGCR, HMGCS1, HNF1A, HPGD, HPN, HPSE, HS3ST4, HS6ST2, HSD17B11, HSD17B7, HSPA13, HSPA4L, HTRA3, HYAL1, HYKK, ID1, ID2, IDH2, IFI16, IFT46, IGSF1, IGSF11, IL11RA, IL17RB, IL18BP, IL1RAP, IL32, IL6R, INAFM2, INHA, INPP5D, INSIG1, INSIG2, IRS2, IRX3, ISL1, ITGA2, ITGB8, ITPR1, ITPR2, JAKMIP2, JMJD6, KALRN, KANK1, KANK4, KCNAB1, KCNH6, KCNN1, KCTD12, KDELR2, KDM3A, KDM4B, KDM7A, KEL, KIAA1328, KIAA1549L, KIAA1958, KIF18A, KIF18B, KIF2C, KIFAP3, KITLG, KLC4, KLF10, KLF12, KLF15, KLHL24, KLHL3, KRT19, LACC1, LAMB1, LAMC1, LAPTM5, LCP1, LDHA, LENG8, LEPR, LETM2, LFNG, LGALS3, LGALS8, LINGO1, LIPG, LMBRD2, LMO4, LNX1, LOC728743, LOX, LPAR6, LPIN1, LPIN2, LPIN3, LRFN1, LRIG2, LRP1, LRRC1, LRRC37A, LRRC37A2, LRRC75B, LTB4R, LTBP3, LY6G5B, MACC1, MACROD1, MAD2L1, MAFF, MAGEH1, MAMDC4, MAP3K2, MAP6D1, MAP7D2, MAPK4, MAPK8IP3, MBNL1, MBNL3, MCEE, MCU, MDFI, MDM2, MDM4, MECOM, MED13L, MEIS1, MELTF, MET, MIA2, MICALL2, MID2, MISO1, MLXIP, MLXIPL, MMAA, MMP24OS, MNMIP1, MNS1, MORC4, MPC1, MPC2, MPI, MPP1, MPP7, MPZL2, MPZL3, MRPL17, MSI2, MSMO1, MST1, MSX1, MSX2, MTERF4, MTFP1, MTFR1, MTURN, MUSTN1, MVD, MVK, MVP, MXD1, MYLIP, MYO18A, MYO1E, MYO7A, MYO9A, NAAA, NAALAD2, NAB1, NAB2, NABP1, NADK2, NAIP, NBEAL1, NBR1, NCAPD2, NCCRP1, NCEH1, NCK1, NCKIPSD, NDRG2, NEDD4L, NEK6, NEU1, NEU3, NFATC2, NFIL3, NGEF, NHS, NIPAL3, NKTR, NKX2-5, NLGN1, NOB1, NOCT, NOL3, NPIPB11, NPTXR, NQO1, NR1D1, NRARP, NRGN, NTF4, NUDT7, NUP62CL, NUSAP1, OAF, OLFML3, ONECUT2, OPRK1, ORAI1, OSBPL10, OSBPL7, OSER1, OSGIN2, OTOF, OVGP1, OXER1, P2RX2, P3H1, P4HA1, P4HA2, PABPC1, PABPC3, PALD1, PAM, PANK3, PANX2, PAQR6, PAQR7, PARD6B, PARP16, PBK, PC, PCDH17, PCDH18, PCED1B, PCSK6, PDE11A, PDGFA, PDK3, PDLIM2, PDPR, PDXDC1, PEAK1, PEG10, PELI2, PER1, PFKFB3, PFKFB4, PGK1, PGM1, PGPEP1, PGRMC2, PHAF1, PHC3, PHF21B, PHF24, PHKA1, PIAS1, PID1, PIGA, PIK3IP1, PISD, PITX1, PITX2, PKIA, PLA2G3, PLAAT1, PLCXD1, PLEKHA2, PLEKHA4, PLEKHG3, PLIN2, PLIN4, PLK3, PLP1, PLXDC1, PMEL, PMS2, PNISR, PNPT1, POC1B, POFUT4, POLR1F, POU3F1, PPARD, PPFIA4, PPIP5K1, PPM1D, PPP1R12B, PPP1R13L, PPP1R15A, PPP1R3C, PPP1R3E, PPP2R2B, PPP2R5B, PRDM10, PRDM16, PRKCE, PROCR, PROS1, PRR13, PRR15, PRR5, PRRG1, PRRT2, PRSS22, PRSS53, PRTG, PTAR1, PTGIS, PTP4A1, PTPRE, PUS10, PVR, PXK, PYGB, RAB11FIP1, RAB11FIP4, RAB11FIP5, RAB26, RAB3A, RAB4A, RAD54B, RADX, RAP1A, RASA4, RASA4B, RASGRF2, RASSF1, RASSF4, RBAK, RBKS, RBM14-RBM4, RBM15, RBMS2, RBP5, RCHY1, RCOR2, REEP6, RELL1, RFLNA, RFLNB, RFX3, RGL4, RGS2, RHBDL1, RHBG, RHOU, RIMKLA, RIN2, RIOK3, RIPK4, RIPOR2, RIT1, RLF, RLIM, RMDN2, RNF150, RNF19B, RNF24, RNF43, RNMT, RO60, RORA, RPH3AL, RPS6KA5, RRAGD, RRM2B, RSBN1, RSRC2, RSRP1, RTTN, RUBCNL, RUMY3, RXRA, RYBP, SAP30, SAR1B, SARM1, SASH1, SAT1, SAXO6, SBDS, SBNO1, SBSPON, SC5D, SCAND3, SCAP, SCAPER, SCML1, SCNN1A, SEC24A, SEC24D, SEC31B, SEC63, SEL1L3, SELENBP1, SELENOP, SEMA3B, SEMA3G, SEMA4G, SERPINA5, SERPINF1, SESN1, SESN2, SESN3, SEZ6L, SFMBT2, SGK1, SGPP1, SH3GLB1, SHANK2, SHISA5, SHOX2, SHROOM1, SIAE, SIDT2, SIK1, SIK2, SKA1, SKIL, SLC13A4, SLC13A5, SLC16A10, SLC16A3, SLC17A9, SLC22A3, SLC22A5, SLC23A2, SLC25A16, SLC25A18, SLC25A36, SLC25A42, SLC25A45, SLC29A1, SLC30A1, SLC35D1, SLC35E1, SLC37A2, SLC38A3, SLC39A4, SLC46A1, SLC60A2, SLC68A1, SLC7A7, SLIT1, SLIT3, SMAD7, SMIM24, SMPD3, SMPDL3A, SNAP23, SNED1, SNTA1, SNX30, SNX5, SOCS3, SOD3, SPARCL1, SPATS2, SPEG, SPHK1, SPICE1, SPIN4, SPIRE2, SPON1, SPOPL, SPRY3, SPRY4, SPTSSB, SQLE, SSH2, STAMBPL1, STBD1, STC2, STEAP1, STEAP2, STK17B, STOM, STON1, STRA6, STRADB, STX1A, SUGCT, SULT1A1, SUSD2, SUSD6, SYT13, SYT6, SYTL2, TAC3, TACC2, TAF1D, TAF5, TAOK3, TAPT1, TBC1D15, TBC1D23, TBC1D2B, TBC1D3D, TBC1D3E, TBC1D3G, TBC1D3I, TBC1D3K, TBC1D3L, TBX19, TBX20, TBX3, TCEA3, TCP11L2, TENT5A, TENT5C, TET2, TFDP2, TFEB, TGFBI, TGM1, THRA, THSD4, TIAM2, TICRR, TJP2, TJP3, TM6SF2, TMC5, TMED9, TMEM144, TMEM145, TMEM150A, TMEM184A, TMEM192, TMEM229B, TMEM263, TMEM37, TMEM39A, TMEM45A, TMEM51, TMEM54, TMEM74B, TMEM86B, TMEM8B, TMF1, TMT1A, TNFAIP3, TNFRSF10B, TNFRSF10C, TNFRSF10D, TNFRSF11A, TNFSF9, TNS3, TNXB, TOP2A, TOX3, TPI1, TPPP, TPST2, TRAK2, TRIM17, TRIM23, TRIM38, TRIM4, TRIM52, TRIM9, TRIML2, TRIQK, TRPV1, TSHZ1, TSPAN11, TSPAN9, TSSK3, TTC28, TTK, TTLL3, TTYH2, TUB, TUBB8B, TXNDC16, UAP1, UAP1L1, UBALD2, UBASH3B, UBXN11, UGT3A2, UHMK1, ULK3, UNC13B, UNC13C, UNC5A, UNC5B, UNC5CL, USP30, USP37, UTRN, VAMP1, VAV2, VKORC1, VPS37D, VSTM2L, VTN, VWCE, VWDE, WASF3, WDR45B, WDR54, WDR91, WNK4, XBP1, XRCC4, XYLB, YOD1, ZBED6, ZBED8, ZBTB25, ZBTB5, ZBTB8A, ZC3H6, ZC3HAV1L, ZCCHC7, ZDBF2, ZDHHC11, ZDHHC23, ZFP36, ZFP42, ZFPM1, ZFYVE28, ZHX1, ZHX1-C8orf76, ZMAT3, ZMAT4, ZMIZ1, ZMIZ2, ZNF114, ZNF117, ZNF133, ZNF143, ZNF160, ZNF165, ZNF223, ZNF230, ZNF251, ZNF292, ZNF331, ZNF33B, ZNF34, ZNF383, ZNF385A, ZNF404, ZNF432, ZNF433, ZNF439, ZNF441, ZNF442, ZNF460, ZNF484, ZNF487, ZNF500, ZNF513, ZNF525, ZNF550, ZNF563, ZNF571, ZNF586, ZNF587, ZNF615, ZNF624, ZNF649, ZNF654, ZNF667, ZNF670, ZNF700, ZNF711, ZNF765, ZNF805, ZNF83, ZNF841, ZNF844, ZNF862, ZNG1F, ZNRF2, ZPR1, ZYG11A
